Paper: PMC8193568
Source: Rummagene, which extracts columns of genes from supplementary tables. Genes are given as human symbols even where the study used another organism, and not in the table's order.

Column: JEM_20201601_TableS1.xlsx-Naïve_T_cells-gene
Caption: changes following VISTA antibody treatment, and CD8+ CM T cells were not confidently identified (**Table S1**)  lists genes found to be differentially expressed compared with isotype for all cell types  Click here for additional data file
Genes (19): HLA-DRB1 GBP5 S100A8 S100A9 HLA-DPA1 TYMP IRF1 CTSS LYZ GBP2 GBP4 CYBB CD74 HLA-DRA PSME2 PSME1 HLA-DPB1 GBP1 STAT1

Column: JEM_20201601_TableS1.xlsx-CD4_EM_T_cells-gene
Genes (11): LYZ HLA-DRB1 STAT1 TYMP S100A9 HLA-DRA HLA-DPA1 S100A8 FTL CD74 CYBB

Column: JEM_20201601_TableS1.xlsx-CD4_CM_T_cells-gene
Genes (19): S100A8 PSME2 CYBB GBP4 CD74 GBP2 GBP1 IRF1 TYMP HLA-DPA1 STAT1 LYZ S100A9 GBP5 HLA-DRB1 PSME1 CTSS HLA-DRA TAPBP

Column: JEM_20201601_TableS1.xlsx-CD8_EM_T_cells-gene
Genes (13): BIRC3 FTL S100A8 HLA-DPA1 CYBB LYZ HLA-DRB1 CD74 S100A9 LTB HLA-DRA FGFBP2 TYMP

Column: JEM_20201601_TableS1.xlsx-Monocytes-gene
Genes (272): TMSB10 ARL4C LSP1 CD93 SERPINA1 STK17B CD81 PRDM1 ST8SIA4 MT2A JUN PTGFRN SLC11A1 ATOX1 NAMPT FCGR2B TMEM138 IFI6 SLAMF8 AGTRAP DAB2 RNASE1 GSAP B2M MAF HLA-DPB1 CD63 IL2RG MEF2A HLA-DQB1 EREG HCLS1 S100A4 TNFRSF1B LIPA TALDO1 ACTR2 STAT1 CTSH PREX1 LAP3 SLC4A7 F13A1 TENT5A THBS1 JAML ANKH SWAP70 TYMP CTTNBP2 RCBTB2 HLA-DPA1 CD44 IPCEF1 DRAM1 MYO5A GPX4 GAPT CLEC4E MYOF TBXAS1 APLP2 ATP2B1 HIF1A KRT10 SERPING1 PPA1 PDK4 GRINA PLEC PKIB MYDGF NFE2L3 IL32 PLXDC2 NFXL1 PGD COXFA4L3 TNFSF13B IGSF6 SORL1 FTL DDX17 CORO1A CLEC5A INSIG1 LGALS2 GPR34 TMEM176B ZFP36 HMOX1 LAPTM5 HLA-B GCNT1 ALOX5AP RAB13 GPRIN3 CD74 RPS6KA3 FTH1 TMEM176A ADA2 ZSWIM6 CPVL CD163 RETN HLA-C SRGN IVNS1ABP CAPN2 IL6ST DSE SLC2A6 PSME2 FCGR2A CD300E FN1 SLC20A1 HLA-DQA2 ZFP36L1 LTA4H ANPEP CYBB BTG1 CYB561A3 LPAR6 SLC7A8 TAPBP LYSMD2 HLA-DRB1 GM2A CEBPD REV3L CIITA IDO1 KCTD12 FAM133B PECAM1 ALAS1 C1QB NAIP CST3 HLA-A RNASE6 PRPF38B IL4I1 GLIPR1 RBMS1 TPT1 PTAFR TXN OGFRL1 RAB31 TET2 MMP9 CAT PSME1 ATP13A3 LGALS3 SAT1 SMCO4 SLC1A3 CD9 FPR3 CXCL9 BAZ2B S100A8 PABPC1 RESF1 ARRB2 ITGB2 ADAM28 S100A9 C3AR1 FBP1 NCF1 NFKBIA LYZ NRG1 S100A10 LACC1 CALR CSF3R CCDC88A SAMHD1 C5AR2 IFI27 HSPB1 JMJD1C ACP2 DUSP6 CYP27A1 SLC43A2 LRP1 MS4A6A LMO2 C1orf122 C5AR1 QKI HGSNAT VMO1 LGALS1 ITGA4 MBP SH2B3 BHLHE41 LGMN APOBR PDE4DIP SH3KBP1 TRPS1 GPR183 ZFHX3 AHNAK RGS18 MEF2C PRDX1 MAFB C6orf62 MS4A7 GAS7 RHOQ SNX10 MRC1 ITGAL CST6 CHCHD10 NCF2 RXRA CRIM1 NUDT3 ADAMDEC1 PID1 STAB1 PLA2G7 HLA-DQA1 RUNX3 HLA-DRA CSTB TIPARP CTSS GBP1 ZFP36L2 CELF2 IL18BP TNFAIP3 SOD2 C1orf162 CD36 FRMD4B SDC2 ALDH1A1 TIMP1 ADAP2 EIF4B VCAN WWP1 CD14 BCAT1 HTRA1 DBI LILRB4 TGFBI BRI3BP VAMP5 GGA2 PHPT1 MBNL1 ARF6 LRRK2 SLAMF7 FUOM

Column: JEM_20201601_TableS1.xlsx-NK_cells-gene
Genes (215): RANBP1 RAP2B MYO1F REL GPX4 HSH2D TNFRSF4 ZFP36L2 CD160 MAPK1 IFITM2 EGR2 IL2RG STK38 RNF125 RBL2 SUN2 PPP2R5C GZMM LITAF TAGAP ARL6IP5 CYBA USP28 SYTL2 KLF3 RAB11FIP1 TMSB10 UBB CEP78 GIMAP1 RBM38 ADRB2 AHNAK GIMAP4 GZMA CEMIP2 SORL1 SYNE2 IRF1 IER5L RPS2 NHERF1 BCL2L11 RPL12 KLRF1 TTC38 PCSK7 TLE5 GIMAP7 SLA PRDX1 RPS8 EEF1A1 CCND2 SYNE1 CELF2 HSPA5 KDM6B NCR1 CRTAM ERN1 CALR CEBPD HLA-DRB1 RPS9 CD82 EEF1B2 CYBB RELB IGFLR1 RNF166 PTGDR BIN2 HCST STK17A ANXA5 RPL10A TPM3 SERF2 TYMP KLF2 PMEPA1 LGALS9B RNF19A CCL4 KRT86 PYHIN1 PIK3R1 STK10 AKNA FCN1 IER5 SLA2 TC2N HLA-DQA1 SLFN5 PILRB XCL1 ANP32B FTH1 RGS10 BCL2 S100A11 S100A9 SPTAN1 OTULIN LYAR CD74 RPLP0 RGCC BIRC3 PRMT2 LGALS1 FCRL6 GZMH TNFRSF9 STAT1 PIP4K2A AAK1 MYO1G PSME2 AOAH DUSP2 GAPDH RPLP1 CD3D LYST VIM TIGIT TXNIP STARD4 PARK7 PLAAT4 HLA-DMA TYROBP SYTL3 RBPJ MYOM2 JUN BBLN CD84 NCOR2 IFITM1 GLIPR1 BTN3A2 ARHGAP9 GAB3 LGALS3 CLIC3 HAVCR2 GK5 YPEL3 CCL3L1 SIPA1 EPB41 ARL4C S1PR5 FCGR3A IRF8 LYZ PRSS23 NFKBIA SRGAP3 FCRL3 LAIR2 GPR65 TNFSF14 ENO1 GCNT1 VMP1 RPSA INPP5D HSP90AB1 RAMP1 FTL AUTS2 PHLDA1 C1orf56 KLF13 PLAC8 NR4A2 IER3 PIM3 NFKB1 YPEL1 S1PR1 S100A8 HLA-DPA1 C1orf162 PHACTR2 MYL12A C1orf21 FGFBP2 RHOBTB3 TRAF3IP3 FEZ1 DNPH1 CHST12 TRAF1 ATM TBC1D10C HLA-DRA JUND MGAT4A KRT81 PKM APOBEC3G TNFRSF18 MDFIC MBP MYBL1 SELPLG RGS16 XCL2

Column: JEM_20201601_TableS1.xlsx-B_cells-gene
Genes (28): HLA-C MT2A IFI44L STAT1 UBE2L6 PSME1 VAMP5 B2M SAMD9L TMSB10 PSME2 S100A9 SOCS1 IRF1 GBP4 PLAAT4 LYZ NEIL1 TXN PSMB9 GBP5 GBP1 TYMP XAF1 S100A8 HRK EPSTI1 GBP2
